Gene lists read by software from the paper's tables and supplementary files (Rummagene). Names were converted to human gene symbols, whatever the organism studied; row order is not kept.

Genes (348): CXCR1, ATF3, APPBP2, CASD1, MCCC1, POLR2A, CASP10, MTFR1, ACO1, RANBP1, CCNJ, CTSA, FIBP, CHST12, TMEM186, CRCP, NDUFB7, NEK3, SP100, RIOX2, CCDC88C, SCAMP5, THOC5, OSTF1, WDR77, RING1, ANXA11, PIN4, SNRNP70, FKBP15, BIN2, FBXO3, ZNF593, DDT, JAM3, PEF1, GMPS, PEBP1, ABCG1, CFD, SLC46A3, CDKN1A, HBP1, KLF6, SLC43A1, OGFOD3, SCAP, TMEM50B, CYB5B, SYNGR1, POLR3G, GMPR2, ACKR3, ZBTB25, SLC43A3, MCM5, AGA, P2RX4, DIMT1, BRMS1, PRKCD, UNC5B, BLVRA, RFC5, NDUFS8, MZT2B, GUSB, HLX, SOCS1, YEATS4, SMARCA2, BIN1, CRELD1, SLC25A40, FEN1, URM1, SLC25A32, SPATS2L, CLCN5, EDEM2, TAP2, YEATS2, NOD2, STMN1, PSMC5, MYCBP2, REL, TUBB6, CHMP5, ETV7, GADD45B, PPIH, SMARCD3, IFI44L, DNAJA3, CUL4B, IFIT5, KIDINS220, DDX41, ILK, NDRG3, CHMP1B, RABGGTA, APBA3, TAS2R14, LSM7, MASP2, CCDC93, HCCS, NMD3, CKS1B, EEF1AKMT3, RNF24, EML2, COG8, UBE4B, LRCH3, METTL17, UXS1, FAM53B, CRELD2, BEX4, CDK5RAP1, MVP, GPKOW, BHLHE40, KLHDC10, MOCS3, PARM1, LAMTOR2, DROSHA, STAB1, NIPA2, PLEKHO1, ALDH3B1, TIMELESS, ZNF91, DMXL1, ATP10A, SMYD2, TNFRSF8, SLC16A7, STAT5A, PSMD13, IFIT2, NCKAP1L, PLA2G4A, MBD3, GBA1, CCT7, DNASE1L1, KRR1, DHPS, BAK1, BCL7B, ARHGAP25, FAM114A1, ELAC1, BRD3, BTK, GAR1, ENY2, INTS13, KANSL2, PSMC4, NFATC2IP, CDK2AP2, ACTMAP, GSTK1, EIF2B3, MRPL49, ARAF, IL7, TRIP13, ZPR1, TRIM34, COX16, NASP, OGFOD1, PRKRA, PTK2, MAD1L1, NAA35, EBLN2, TNFRSF17, SMIM8, TMEM39A, MAGOH, PGS1, STYXL1, AP5S1, MSH6, HEATR3, TMEM33, EZR, RFX3, MAFG, RPGRIP1, ATG4B, POLB, IFIT1, ZNF44, USB1, TIGAR, SLC27A3, DNAJC7, RPA3, NR1H2, BNIP2, NOTCH1, IL27RA, XRCC1, MAD2L1BP, ING1, CFP, TCTN3, MED24, MYO9B, SRM, ARID3A, DPM3, EXT1, UMPS, HMOX2, CASP4, SMIM7, MRPS7, POLR2J2, STK4, HSPA5, SIKE1, ESF1, AURKAIP1, CAMLG, GUF1, ZHX2, KDM5C, APRT, UBE2L3, NFYA, SH2D1A, RAB11B, RELB, ATAD2B, MAPKAPK3, BTN2A1, PLXNB2, ADI1, ST8SIA4, TRIM45, CUL1, WDR41, KLK1, CTPS2, MEF2C, RAB11FIP5, CSTF2T, SULT1A2, CYP1A2, MAVS, GGCX, KLRB1, MRPL12, PIGG, RUBCNL, CIC, TNFRSF1A, POGK, ELF3, PSMB8, UFD1, JAK2, AKR1A1, EIF4EBP1, UBE2S, HSDL2, EGR1, KDELR1, IDO1, TMOD3, FANCL, MUTYH, TLE4, PISD, RNASEH1, MAP3K1, SPAST, SEMA3C, AIP, LY86, CEP83, MRPS18A, ADORA2A, HMGCR, AREL1, OARD1, DENND3, TGS1, NOCT, SFSWAP, NOL8, CSNK2A2, FOXO4, DDX49, RHBDF2, SREK1IP1, VAPB, CYP51A1, F7, NBEAL2, UFL1, ARMCX5, MRPS2, RHOBTB3, IMPA2, NUP54, RIN1, ZDHHC18, THAP7, ZBTB17, BZW2, FEZ1, RPH3A, APOL3, MCUB, MAP3K9, ARPC5L, EIF3G, BANP, MAGT1, HRAS, CD79B, ATP6AP1, PUS3, STIMATE, EML3, PRKX, CALHM2, ARHGAP12, TNFRSF9, INTS3, RAP1GAP2, BRD8, NDUFA8, HFE, ICAM1, PLD3, SLC35B1
Column: 12936_2021_3918_MOESM2_ESM.xlsx-a_subsets-Unnamed_1
Caption: KEGG pathway enrichment analyses were conducted. The most significant pathways that correlated with the 35**2**  Additional file 2: Table S1. Venn diagram analysis of CM, NCM and MM. (a) subsets of genes in the Venn diagram, (b) GO analysis results from the 77 genes expressed exclusively in CM, (c) GO analysis results from the 289 genes expressed exclusively in NCM, (d) GO analysis results from the 66 genes expressed exclusively in MM, (e) KEGG analysis results from the 77 genes expressed exclusively in CM, (f) KEGG analysis results from the 289 genes expressed exclusively in NCM, (g) KEGG analysis results from the 66 genes expressed exclusively in MM. GO analysis results are sorted by the top GO categories Biological Process (BP), Cellular Component (CC) and Molecular Function (MF) and within these categories by p-value

Genes (244): WDTC1, SNAPC1, PTER, PROS1, TES, KYAT3, ZNF362, MED17, OGG1, PARP2, ALDH5A1, RAB11FIP2, SLC26A2, IFRD2, SPTB, BLTP2, CCS, RNF123, SRRD, ALCAM, EIF2B1, SCMH1, BRD1, ABHD4, EHD3, ERCC5, TMCC2, TEX10, REC8, SHCBP1, NUP58, AP3D1, TIA1, TMEM156, SREBF2, GFUS, CD86, BCAS3, HSD17B7, ARL1, ARFRP1, HECTD4, WDR7, TRIM52, ZNF273, WDR73, CBX5, PCYT1A, KCNK5, SPRY1, SLF2, DACH1, ZNF14, ABITRAM, PFKL, BBS1, MMRN1, QRSL1, TMCO6, XPO7, FAXDC2, PPP6R2, SLC61A1, ADAT1, GSTM5, KCNH2, LHX3, SGPP1, CLIC2, TRIM10, TESPA1, S100PBP, BBIP1, CDK16, COASY, CMC2, ITSN1, BPI, CD96, UTP25, CHN2, ZBTB18, CELSR3, INPP5K, PRKCSH, ZZEF1, FAH, GPS2, MARCHF3, APPL2, UBAP2, PIP5K1C, FADS3, LTF, RASA2, TIPRL, C1orf159, RPS4Y1, SLC9A8, GBF1, RSF1, TMED1, DET1, RAD23A, ELANE, SC5D, POLE2, CHPF, PARD6A, HPS1, INSR, CDK8, ARL4D, CD9, CRY1, ALOX12, SLC7A5, CRTAM, FUCA1, SLC31A1, AMPD3, PKIG, CWC22, EIF4ENIF1, ATP2A3, GNL2, VPS13A, CDC14B, PTBP3, TMEM187, NEK2, CCNF, CSNK1G3, REV1, UBE2O, DOHH, TMOD1, TMBIM1, BCL11A, ZBTB38, DYRK2, PFDN1, ANK1, SPINT2, UBE2C, SEPTIN11, KAT2A, GOLGA8A, NCKIPSD, ATP7A, C2CD3, TP53BP2, NAA16, ITPR1, ZNF468, NLK, LZTFL1, P2RY10, DAP, BMS1, RCOR3, KIF1B, GYPB, MCM7, KATNBL1, PKD2, RBL1, CLU, MMUT, DIPK1A, BAZ1B, ALDH3A2, STX18, BUB1B, LEFTY1, CAMK2G, CLIC5, SLC7A6, GATAD1, EXPH5, CCRL2, HCFC2, TRAPPC9, GARRE1, IP6K1, HPGD, ARL4A, SPACA9, TMPRSS3, ETNK1, PAIP1, RALGAPB, LDAF1, APPL1, GPN2, LPAR1, FLNC, ABCC4, RORA, ATAD2, AGO4, CADM1, EFCAB11, LIPT1, REEP4, GSTM3, GSTA4, POLR1E, VCPIP1, NOLC1, CEP104, UTP3, MT1H, NINJ2, TBP, NXPE3, ALKBH1, PRLH, H3C10, VAMP4, CD72, DNAJC24, MAGEH1, STAM, DIP2A, GADD45A, GLO1, SCD5, PCMTD2, MACIR, CNOT6, GIT1, PRKACA, SMARCA4, MAP4K5, ZNF395, ACAD10, TRMT13, SON, USP33, SLC1A5, AUH, PGRMC2, NEDD4
Column: 12936_2021_3918_MOESM2_ESM.xlsx-a_subsets-Unnamed_2

Genes (44): CCDC6, CLOCK, SDF2, DHRS1, APBB3, EFHC2, HYAL2, SCARF1, MAN1C1, HAUS4, CA4, ROCK2, HTATIP2, SDF2L1, NELFB, NEK4, SALL2, PDSS1, SPATS2, PSTPIP1, CDC42EP3, NAIP, SIGLEC1, MZB1, MED6, PTGS2, UGCG, RPL26L1, RNF8, KIF3A, RBBP8, STYK1, VPS9D1, SSRP1, C1QBP, UPP1, CXCL9, EEIG1, MRPL39, H4C6, PAX8, CCDC91, COA1, PLA2G7
Column: 12936_2021_3918_MOESM2_ESM.xlsx-a_subsets-Unnamed_3

Genes (28): SLCO4A1, PKIA, APOLD1, PTPN9, PLA2G12A, GATD3, ORC6, TRIM66, CEACAM8, ZMYM4, ZFYVE16, SLPI, KIF14, ELOVL6, LCN2, NEK7, DEFA4, SLC35E1, ATG13, IL1R2, TRPS1, NPAT, TRAT1, PBXIP1, KDM5B, SLC35F2, OLFM4, CAPN3
Column: 12936_2021_3918_MOESM2_ESM.xlsx-a_subsets-Unnamed_4

Genes (949): NARF, ZFP36, C3orf62, SUPT5H, RABGGTB, SPATA2L, RNF111, UBAP2L, CAPN1, PBRM1, COX6B1, CASP5, RFNG, DPM2, POMP, NCOA6, TRPC4AP, BICRAL, TTBK2, DAPK1, MCM9, PITPNB, MINPP1, SPTLC2, PFDN2, MRPL28, PCTP, TENT5A, ECI2, LAT2, TESK1, NOP14, CRBN, POP4, SAMD9, CELF1, TAF6, RNF220, ATF7IP2, TMEM87A, PLXDC1, GPR183, DHODH, PMPCA, GALNT10, DCAF8, TBCB, MAN2B2, POLR2K, MED28, TMEM45A, IL6, MAFB, TTF2, SLC20A1, GLYR1, RYBP, PDLIM7, CLCC1, IRF4, UPF1, CASP8AP2, DOCK2, SGSM3, MRPS30, RCC1L, NELL2, PIK3IP1, ZBED5, CTSZ, ELOA, GAS6, TGFBI, CYB561, ZNF236, TRAM2, ATF1, MGAT2, TLR7, RPL22, ZNF266, SGK1, IL18R1, TOMM40, SLC16A1, SH2D2A, MED13, TMEM131L, PXDN, SETD2, C21orf91, AP3S2, PTGS1, COQ2, PTCRA, GTPBP6, COPS6, WASHC5, NUS1, PHF20, PLCL2, SYF2, GMEB2, ARAP1, TUBA3C, CDK5RAP3, METAP2, NHP2, FXR1, SOD1, C2orf42, DPY30, ZYX, AHSA1, YTHDC2, FDX1, ARID1A, PSIP1, NECAP1, ERLIN1, RMND5A, AGRN, DLGAP5, LYL1, SPATA2, ARHGAP17, PSMD8, COPS4, BTBD1, TPMT, FBXO11, PDS5B, VRK3, QTRT2, COX17, KIAA0232, PFKP, F2R, STX10, P4HA1, RSAD2, RHOH, MCOLN1, PYROXD1, SUPT4H1, AIMP2, PRELID3B, EAPP, SLCO3A1, IFIH1, PIGF, PUDP, UBE2NL, ZC3H15, TMA16, INSL3, MAP1S, TOX4, LY6E, NDUFS1, SRRM2, SEC14L1, WIPI2, WIPI1, KPNA6, CTCF, HECTD3, TTI1, ZAP70, MS4A6A, INTS11, DYSF, KCTD12, C8orf44-SGK3, UBFD1, ACTR6, IGBP1, MAN2C1, EPB41L3, WDFY3, GCSH, DHX29, CLDND1, NDUFA6, TSG101, MCM3, KLHDC4, PSMD3, AGPS, TFDP1, FNBP4, HIVEP1, NID1, GYPA, TAF1D, ST3GAL5, MTR, RBM28, DNPH1, MAP2K6, IFT52, GZMH, PDP1, RFC1, ZNF143, ISOC1, TMEM176A, SLC6A12, PPP2R5A, PMVK, ATXN1, TAF4, TRAF3, ZNHIT3, DKC1, NAA15, MAZ, NUBP1, ANXA4, ZNF195, MADD, CEP15, VPS13B, SAR1B, UBE3B, CCNG1, KXD1, ARMC1, KDM6A, NMT2, CALCOCO1, PALM2AKAP2, XAF1, CEP57, ZMYM3, ABL1, VPS54, TRIO, TFEC, CERK, MSMO1, PARP8, SNRPB2, VPS37C, RPN1, C6orf120, ECD, HSF2, SURF1, MEN1, ITGA4, PRKCH, ATG14, MIS12, ATP6V0E2, RAB1B, PAM, RFC4, AP2B1, H2AX, RPS6KC1, SUCLA2, AAMP, NKAPD1, LSM4, KAT8, DENND2D, CELSR2, FYCO1, R3HDM2, MIEF1, SEC22B, TSC22D2, RBM15, CCNB2, APLP2, UCHL5, SCRN1, RANBP2, COPG1, GATA3, KPNA1, TINF2, MED4, CNOT2, CDK4, CEP55, PPIP5K2, ASF1B, PEX2, RRAS, IRAK1, C19orf53, OXLD1, KLHL22, KIF2C, CCNT2, NUDT15, TNKS, CHD1L, ARL17A, PPAT, AMIGO2, PTPN12, IKBKB, SLC38A10, ATP13A1, ATXN7, FRYL, VPS11, SCAF11, AMD1, AKAP9, MOSPD3, UTP14C, RAD21, IDH3A, IARS1, ANKHD1-EIF4EBP3, POLDIP3, ZNF133, MRPS11, SLC35A3, PPM1B, RBM42, SLC22A4, DHCR24, DNAJB2, TRIM27, CSNK1D, ABCA2, GSPT2, GTF2B, LILRA6, OFD1, AGPAT5, ADA2, SBNO1, NDST1, BSG, CEBPG, THAP4, CDC23, DNAJC13, NCKAP1, CDK14, HBS1L, TCF3, SLC41A3, THUMPD1, CASP7, PIM2, WDR45, KMT5B, PER1, TBC1D13, RABEPK, SERPINB6, NDUFV1, ADPGK, TBCC, TMEM11, PRP4K, ZNF516, ACTR1A, SLC6A8, IGF2BP2, PSME4, TRMT112, MTMR14, LMTK1, SLC35D1, SEC62, RPAP3, SAFB, POLR3E, ITCH, IPO9, ACTR5, MCMBP, MED8, HOPX, AKAP17A, VAMP1, EBAG9, SGPL1, HIBCH, DNM1L, BCL2L13, AHCYL1, MCTS1, VPS4A, CYLD, GPN1, YIPF3, SH3GLB2, DCTN2, ZNF430, GEMIN2, TIMM17A, TGFBR3, DESI2, HCAR2, DSTYK, ZBED1, MINDY2, REX1BD, ZNF518A, PRMT2IP, MRPL16, CD247, NFATC3, TOM1, TM2D1, STK10, CD8B, ACVR1B, NEK9, PCF11, SAMM50, P2RY13, ROGDI, ID2, ACAP1, VCPKMT, TGDS, ZC3H13, C2CD5, SMCO4, PDXK, TMEM131, TACC1, TTC17, IARS2, KLHL20, TERF1, ORMDL2, FADS1, ZDHHC17, HAGH, USP48, SP2, PLAA, NUP205, CD83, NAGK, SLC33A1, PLPBP, PAQR3, EMG1, RBM5, IFNGR2, HPF1, MAP2K4, DUSP11, TFE3, NOL7, PHACTR2, RNF167, PLEKHM1, MDH1, GMCL1, ZNF107, PIH1D1, ZNF136, WIPF2, KCTD5, SETDB1, RNH1, SLC16A3, TMEM126B, ZNF45, IRS2, AP2A2, RBBP4, PTPN2, PRPSAP1, CYB5A, DCAF11, RANGRF, DOK2, C5orf22, SIK3, SPAG5, PTPRO, CHCHD3, VAMP3, ACAT1, SUCLG2, TUBA1C, TASOR, UGGT1, FANCC, SPTAN1, SMARCA5, RAB22A, UBE2H, KBTBD2, RRAS2, C9orf40, LIMD1, CKS2, PSME3, MOAP1, RUSC1, TBC1D2B, RPS6KB1, EHD4, MICAL1, TESC, FKBP1B, NSD2, EIF5A, TGIF1, CDK12, LRPAP1, SNAP29, HEBP1, B4GALT3, CD1D, MCM2, YTHDF3, CTSC, ADAM8, IBTK, RALA, NCOA3, RPIA, SAMHD1, CXXC1, RPA1, RABGAP1L, STUB1, APTX, CUTC, SMAD1, CASC3, GET3, CD7, H4C4, BABAM1, ELMO2, EMD, AP3B1, TMEM248, PRNP, FA2H, ZNF34, GATAD2A, PLOD1, HPS5, ITGAV, BCL2, MED15, PTGER2, C18orf32, MYG1, BCKDK, SELP, CLNS1A, C1GALT1, PPIG, P4HTM, USP8, MTX1, FOXJ2, ZRSR2, IL17RA, CENPB, BLOC1S1, CPPED1, FIG4, EPB42, KIR3DL1, MVK, NRIP1, PRPF8, NOMO1, MTHFD1, C1orf50, TAOK3, EIF2D, CERS2, PPP2R5D, RHOC, ERC1, DBF4, KAT6B, CFAP20, MGST3, KLHL18, OXR1, DUSP5, TSC1, NUFIP1, SLC25A1, FOXJ3, EDEM3, RNF7, GTF2H5, IMP3, DNAJC15, PIGC, IDH2, ATP6V1F, PKM, TASL, VWA5A, SMARCB1, IFT20, KRCC1, VAMP5, ARHGAP15, FASLG, DNMT1, PA2G4, UNC50, CYFIP1, SOAT1, IPO5, PRCC, MAP3K3, LRRC47, PDHB, UBL3, HARS1, OPTN, CHD8, PANK4, XPNPEP1, DNAJA2, MAN2A1, MSL2, FBXW7, B3GALT4, MARCHF1, OSBP, PRPF3, AP5Z1, SPON2, ACIN1, OAS1, PTBP2, MCM6, PARL, WDR47, TCF20, FAM162A, PJA1, ARB2A, YIPF4, UBXN4, PKN2, RUNDC3A, MNT, CD46, INTS1, DCTN5, ECHS1, INTS6, MED16, RPS6KA3, PPCS, SAP30BP, SLC12A9, WDR74, WWP1, RMDN1, TMUB2, TGIF2, PPA2, ACTR1B, SNRNP27, PSMD12, SMAP1, RAB3GAP2, IRAG2, PCID2, USP5, PRPF31, MARCHF5, MCUR1, NRIP3, CAVIN2, KRT2, SYT11, SCAF8, RHOF, CCNB1, HNRNPF, USP24, PDZK1IP1, C11orf21, ASCC2, EXOSC8, RNF4, USP47, DLST, JADE1, TRIM26, PDLIM2, TIMCC, THAP11, TMEM185B, ZFTA, PDHA1, UBE2A, CDS2, SLCO4C1, SF3B5, SUCO, WNK1, CPVL, CALR, ZNHIT6, RPH3AL, SPIN1, KLF3, GBE1, ETF1, SKIC8, HAT1, ANKRD49, ANKRA2, ARF3, DPM1, ATP2B4, APOO, SLC25A38, GAS2L1, EIF4G1, SNX1, ARAP2, MEX3C, ASNS, DOCK4, AP1AR, GMFB, ADRM1, RTF1, OXSR1, SYNE3, TRIB3, EIF4E, GCLC, PREPL, GOLGA4, CMAS, TOPORS, SLC25A46, SHC1, NKTR, MYNN, ATG2B, TMEM214, GTF2F1, MDFIC, PIGK, ZBTB39, ARHGEF3, MAP2K1, METTL3, EIF4G3, CYB561D2, NDUFC1, CETN2, GALNT11, BSDC1, PTPA, CS, VPS72, NIT2, LILRA1, MARK3, BRD2, RSL1D1, RIT1, MCFD2, PAFAH1B1, GP1BA, HK1, TOGARAM1, ZSCAN32, GPR137B, RAD9A, CCT6A, RFC3, KCNAB2, STIL, CHST11, RNF14, SCARB1, FBXW11, JMJD6, TEX264, DHRS4, DLG1, LHFPL2, ASAP1, IMPDH1, POLD3, UBR5, BTN3A2, SMN1, AGO3, RAB3GAP1, ELMO1, EIF2AK2, ELP1, AHNAK, ZC3H4, SNRNP25, TAF11, LRIF1, MTMR1, VPS16, BBS10, COPS3, TMEM267, MRPS14, NACC2, GNG11, AGK, PI4K2A, FOXK2, ISCA1, ZNF200, IL15, IQSEC1, NFATC1, MBIP, ZMAT3, RIN2, TRAPPC11, YY1AP1, ZNF587B, PDCD4, PBK, ABCA5, DCP1A, NDUFAF3, KIN, TYW2, IFI6, CD36, MXD1, DRAP1, PDIA5, REPIN1, ELF1, SETD3, ALAS1, NPLOC4, PLXNA1, MIOS, DUSP12, ASH2L, GFOD1, LRRC8D, FKBP3, BATF, EDEM1, ZBTB35, CRNKL1, DCTN6, MLLT11, CTTN, UST, MAP7D1, USP9X, CITED2, ASCC3, MEAF6, LAT, KRT86, SMAD2, TPK1, BICD2, BAG5, CD52, INTS12, STX6, BMP2K, TOP2B, COL11A2, NFYB, NDE1, CNPY3, ANAPC5, GLRX2, UBXN7, CYSLTR1, UAP1, ZNF264, METAP1, TIMM9, RASA1, DDA1, MR1, FAM8A1, PMS1, ZBTB14, ZNF267, MMP24OS, CNNM3, TMEM39B, NFAT5, GRHPR, PTP4A1, AK1, SLC5A3, AVPI1, KCTD7, NAE1, TRIM5, TIPARP, KCTD9, TUBGCP2, COX7B, MRPS27, ZNF562, DNAJB14, SP140L, KIAA0513, GTF3C1, STIP1, RABGAP1, POLR2H, AKAP10, ABHD5, MTRR, CNN2, PMAIP1, TMC6, TSPAN4, PSMA3, B4GALT2, PIKFYVE, FRY, COPZ1, C1GALT1C1, AP1B1, UFC1, SECISBP2L, MEF2D, TMCO1, ARIH1, CPQ, CHMP1A
Column: 12936_2021_3918_MOESM2_ESM.xlsx-a_subsets-Unnamed_5

Paper: PMC8474955
